Paper: PMC11131315 (part 1 of 2)
Source: Rummagene, which extracts columns of genes from supplementary tables. Genes are given as human symbols even where the study used another organism, and not in the table's order.

Column: 12974_2024_3113_MOESM9_ESM.xlsx-Group_IL1B-vs-P2RY12-diff-gene
Genes (1197): NFKB1, NR4A1, WDPCP, TMCC1, NHSL1, LINC02798, CARD11, PTCHD4, XAF1, METRNL, PDGFA, MEPE, B4GALT1, ZMAT3, GPR183, RNF150, LHFPL2, HVCN1, CNPY3, MEF2C, VWA8, MT2A, FOXN3, WDR7, RNF125, PCMTD1, HSPBAP1, ATP6V0C, RGS2, CITED2, KAT6A, RABGEF1, TBC1D9, SNX29, XBP1, ITGA9, HDAC9, RELCH, NR2C2, PHF3, NUDT3, HERC1, CNTLN, ZNRF2, PARP8, HECTD2, WIPF1, NAMPT, SDCCAG8, GCH1, MT-CO2, BLTP1, RCBTB2, SRGAP2, MT-ATP8, SYK, FGFR1, ACSL5, MXD4, UTRN, DDB2, OSBPL11, CDV3, PRKCB, DIAPH2, FAM149A, IFRD1, MIF, ANOS1, IGSF6, FMN1, FAM135A, FYB1, IER2, DUSP2, RAPGEF2, FEZ2, SLC2A9, MAGI1, AKAP10, MICU3, STX4, CBL, C12orf42, ABL2, FOXP1, GAB1, TBC1D16, TMEM119, CECR2, ARB2A, HIVEP2, PKN2, MALT1, ZNF638, ENSA, APMAP, ST6GALNAC3, ZBTB20, RPS26, TAGLN2, CPEB3, HNRNPC, CTNNA3, BRD10, PIP5K1B, RNF38, LIPC, VSIR, ELL2, TNRC6B, SENP7, DLG1, TRAF3, NFATC2, RNASEH2B, SPHK1, HSPA8, SLC2A5, CREM, NCKAP5, RSRP1, ZMYND11, PPIF, ESRRG, PLCL1, PARP14, RGS1, CDK13, CLEC9A, SMURF2, PNISR, MYO1E, SKIL, ICAM1, SP110, PPARG, TIAM2, ARHGAP21, EDEM1, C3AR1, CSF1, ELOC, SLC39A11, DENND5A, EIF2AK3, WDFY2, AGFG1, NLGN4Y, TMEM52B, ARL5B, INPP5D, PLEKHA2, VPS45, OTUD1, IL6ST, GIMAP4, B3GNT5, SIGLEC8, IPCEF1, ERC2, CSF2RA, TFRC, ANKS1A, TXN, NF1, CC2D2B, P2RX7, TENM4, ARHGAP15, ZFP36, ACAP2, KLF2, ARID5B, ARHGAP24, ORMDL1, TMEM168, CCDC91, ABCA1, NAV3, EHBP1, MCTP1, SOS2, BCL6, SERPINH1, BTG1, MEF2A, LNPEP, SNX14, WNT2B, LY86, TMED5, PDSS2, ADGRG1, PIGN, NLRP1, PIK3CD, MSI2, TAL1, OSBPL6, RB1, FLT1, SCAMP2, PLCL2, SOS1, TRERF1, SMYD3, CD86, FOSL2, PLAGL1, RNASE6, CLIP2, NSD1, MIS18BP1, CTNNB1, RASA1, DDX21, PMAIP1, TLN2, TPK1, VPS13B, SNX9, TMLHE, ATXN7L1, LRBA, TFDP2, FSCN1, INTS10, PHIP, MATK, CELF2, SLC2A13, LYPLAL1, PRKCD, MYL6, CA8, RANBP2, MCF2L, GPN3, DOT1L, TBC1D4, BICRAL, SAMHD1, CH25H, RAB42, DSCAM, VPS54, AP1B1, DUSP4, TTBK2, SHC3, ZNF846, CCL3L1, HGSNAT, CTNND1, SPP1, C3, SOCS3, DNM3, STIM2, FRYL, TFCP2, FCGR1A, NR3C2, EGR1, UPP1, NAIP, CCL8, P2RY12, RUNX2, MRPS28, H3-3B, PNPLA8, IRF2, MVB12B, PPP1R15B, HSP90AB1, KANTR, CKLF, TNRC18, SPATA6, IL1A, ZNF710, BOD1L1, BASP1, MAP2K5, RFX2, SYNDIG1, AVL9, BNC2, KLHL5, MT-ND2, ARHGAP35, PACS2, ITPR2, PREX1, NUCLEOLIN, CYSLTR1, CCL5, LCP1, ENOX2, RIN2, PBRM1, ATP6V1F, IGSF21, PTPRJ, MCPH1, SLC8A1, HDAC8, PGCKA1, AGO4, PECAM1, RECK, CDKAL1, TBL1XR1, HSPA5, RUNX1, PLAUR, PDE8A, DSE, RAB7A, GSTO1, APP, UGCG, MAP3K1, PARP4, RAB7B, CACNA1A, ALPK1, IFI30, SYT17, PMS1, MTUS1, RBM26, PUM2, TTC28, PGM5, LMO2, SIK3, TRIM38, PPP6R2, RYR1, FAF1, FLI1, DOP1A, EGR2, LPAR5, JDP2, PRKCA, SMIM35, PTPN1, CD69, SLC7A1, PRDM1, HOMER1, DENND11, NDUFAF6, TM6SF1, SREBF2, HBEGF, FCGBP, SRGAP1, IKBKB, ACSL1, GADD45G, CALM1, INVS, SIGLEC10, SAMD12, WASHC4, SHTN1, TBC1D22A, FCHO2, SPIN1, SPIDR, PANX1, FNIP2, CD63, ATF3, UNC93B1, SORL1, CCL2, BBS9, RBKS, PIAS1, G0S2, ATF7IP, HMBOX1, NFIL3, RESF1, JAZF1, SSBP2, MAP1LC3B, CCDC7, LPL, HIF1A, C1QA, DOCK2, VPS13C, CLASP1, SAT1, LRRC8C, FER, DNMT3A, LAT2, VIM, STK10, DISP1, DTNB, MBD5, HMGN3, RGS18, NOP10, MERTK, SLC7A5, RPS6KA5, STAU2, CREBRF, BACH1, CCL4L2, GABPB1, OXR1, HIVEP1, EPS15, NAALADL2, GLCE, IL6, ICA1, KCNMA1, ITGAX, DHTKD1, GNA13, SLC43A3, TREM1, AHCYL2, NFAT5, SLX4IP, P2RX4, MAP2K3, TYMP, MGMT, ADCY7, RABGAP1L, MIDN, MT-CO1, HLA-DRB1, HDAC4, IL4I1, C5AR1, RASGEF1B, SNX18, PELI2, SLC16A10, BTG3, JUNB, JARID2, ETS2, CMIP, TPI1, ARL6IP5, ITSN2, CHD6, HEATR5B, NFATC1, STAMBPL1, ANKRD44, GLIPR1, MBTD1, ZNF780B, NIBAN2, APLP2, SETBP1, LRRC8D, KLF12, CCL3, DENND3, ACYP2, GARNL3, DNAJB1, AUH, S100A11, LRRC4C, CTTNBP2, IL13RA1, CALM2, WTAP, ARMH4, TNFSF10, NRP2, CHSY1, FTH1, GAA, MT-ND5, RAPGEF1, ARID1A, SCIN, AFG2A, GATAD1, HCLS1, TBC1D1, GSK3B, SPNS2, MT-ND3, RICTOR, CMTM7, EXT1, FABP5, TDRD7, UTY, SDK1, PYCARD, ALG13, YPEL2, NRIP3, CSRNP1, REL, HS3ST4, SLC11A1, FPR1, CCM2, ZNF618, MPZL1, HERC3, SNX24, KCNQ1, PAQR5, SNX13, LDLRAD4, TNFAIP3, RASGEF1C, CREBL2, CEP68, SLC7A6, UVRAG, CCL20, MTMR10, EZR, SIPA1L1, HSPA9, CTBP2, ADAM10, PPP3CA, PRMT2, EIF4E, ATRN, FARS2, NLK, METTL15, CENPU, ARHGAP22, SPAG9, PNP, DAB1, PPP1R21, WDR70, ABCC4, ST6GAL1, ABL1, B4GALT5, GNG7, IMMP2L, PIBF1, CAMKMT, UBE2E2, SQSTM1, ATP13A3, STK32B, GIT2, ANKAR, NIN, PTPN18, FKBP5, ATM, DPYSL2, HLA-DQA2, ATE1, ARHGAP25, TGIF1, DOCK11, MYCBP2, ATG4C, CACNA1D, FOXP2, KBTBD8, SEMA4D, APPL2, NCOA1, EVL, MAML3, CBR4, ULK2, CARD8, NPAS3, CYBB, LONP2, MAFF, FAM177B, GRK5, SLC16A3, SMAD2, ARL15, USP15, LRMDA, TBXAS1, RELB, EMP3, PCNX2, FTL, BCL2A1, INSR, GLDN, DDIT3, RNASE1, FNDC3B, IRAK2, RNF213, EIF1, NSL1, IKZF1, OPRM1, EIF4A1, RRAD, TRANK1, RGS16, MT-ND1, ID2, ATXN2, APAF1, EXOC6B, NKTR, VAV1, ITFG1, CYFIP1, DPH6, ITPRIP, SMAP2, IRAG2, S100PBP, ABI1, DOCK4, BHLHE41, ACSL3, ZFP36L1, SRGAP2B, TRAPPC12, IKZF2, SLC15A2, CSGALNACT1, IRAK3, ASAP1, CD44, BBX, FBXL20, EVI5, BCAT1, TET3, TRIB1, ADAP2, L3MBTL4, PHC3, IFI44L, AIDA, NEK7, TNFRSF12A, KCNQ3, SKAP2, PTGER4, LIMS1, LYVE1, RFX3, TNFRSF21, PRIM2, KLF6, ABR, RNF19B, AIG1, ZNF267, SGK3, CSF1R, MAF, MTAP, CST3, MITF, CHSY3, PAN3, SRGN, TUBA1C, KMT2A, SDCBP, PLXDC2, ANKDD1A, ARRDC3, MACROD2, APBA1, C12orf75, SDC2, AXL, MCF2L2, CLCN5, CCL4, ZMYM6, CMKLR1, ETV5, TANC1, SP100, RAP1GAP2, RHOT1, FOLR2, TRAPPC9, CLIC4, DUSP5, NFKBIA, GPR34, ARFGAP3, DIP2A, TUT4, EDA, TXNRD1, NR4A2, SH3KBP1, S100Z, ZFP36L2, HTRA1, ATP11C, BZW1, CTSD, HSPD1, IFNGR1, ANXA5, ZNF609, GPR155, MAMLD1, TMT1A, PPP1R15A, PLA2G4A, CLYBL, POMP, KIAA0319L, VEGFA, MCL1, EEPD1, ATP2B1, HLA-DMB, LONRF3, SSH2, LITAF, XIRP1, IL17RA, FGL2, SOCS6, EXOC4, SAMSN1, LCP2, NIPBL, ZNF331, DAGLB, FAM53B, DLEU7, SCFD2, JAK1, LDHA, EPB41L2, PRKAG2, ATRX, ASCC3, ATF7, TMOD1, PTPN14, RASSF8, PARD3B, CXCL8, CEBPD, MTHFD1L, MFSD2A, FOS, PTPRC, HNMT, PCED1B, RBM6, RCSD1, STX7, RAB3GAP1, DISC1, SOX5, PLIN2, NFIA, TGFBR1, ALPK3, UGGT2, PMEPA1, USP24, SALL1, DUSP6, ZNF518A, GALNT1, HAVCR2, DLG2, P2RY13, PLEK, ERCC1, TMEM70, BCAR3, EXOC6, ITM2B, TTC7A, DUSP1, SMS, EIF5A, PRDM11, GLUL, ITPR1, VPS50, MED12L, PHLDA1, EML1, KANSL1, FAM107B, DEPTOR, AKAP7, MT-CYB, BICD1, BIN2, PHF21A, BMPR2, RAB20, TPM4, KDM6B, GABARAPL1, ZCCHC7, WASF2, DDX17, TPRG1, STX8, RNF130, MT-CO3, RHBDD1, STXBP5, TRIM22, TANC2, PPP2R5C, ZBTB16, GIMAP1, ARFIP1, TCF12, MYO1F, SENP6, BPTF, SUSD3, PARN, ZFHX3, YWHAH, NFKBIZ, GBP2, VPS8, LPCAT2, CEP128, MSR1, SFMBT2, CD84, SIPA1L3, SESN3, PHYKPL, GK, FGGY, CARMIL1, HELZ, CHD9, TTC17, FRMD4B, RPS6KA2, TIAM1, ANXA2, NFATC3, CYCS, DIP2B, MB21D2, XKR6, GPNMB, ARRB1, CIITA, BAZ2B, ALCAM, GANC, SOD2, CDK19, FTO, SLC9A9, SCLT1, ATP10D, SHOC1, ARID1B, DNAAF9, PLCG2, EIF4G3, ZDHHC14, RAP2A, ACTB, ATP8B4, ARL5A, SH3RF3, SPG11, RIN3, LTC4S, DCAF6, KBTBD12, PHKB, ITGB3, KIF26B, HEATR5A, ANXA4, CD37, MAP3K3, SGMS1, FAR2, TP53BP2, UMAD1, LPXN, ATP2C1, KIF16B, CX3CR1, POLK, NCS1, BCAS3, RERE, NPM1, GNAQ, CSTB, MTSS1, MED13L, RAMP1, TBC1D12, ADGRE5, MAP4K3, TRAPPC8, GLIPR2, RIPK2, CCDC50, CD83, TEX14, CACNB2, ARID2, IL1RN, GEM, LGALS1, IFNGR2, PLEKHM3, CEACAM21, FOSB, HSP90B1, C2CD5, FLNA, MRC1, SHPRH, RGS10, ANKUB1, RHBDF2, BMP2K, ACY3, GMDS, KLF10, CXCR4, GNA12, GPAT3, SELENOK, NBEA, ARHGAP32, GUK1, LGMN, WWOX, NCKAP1L, CDCP1, RNF13, SEC61G, SPTLC2, YBX1, KDM3B, EVI2B, ADM, ARHGEF6, MAPK6, ZDHHC21, TRPM2, SUMF1, N4BP2L2, UBR3, PALD1, COP1, TGFBR2, FRMD4A, USP34, TIMP1, LPAR6, GLCCI1, SLC25A37, SETD2, PDE4B, LPIN2, PHF14, GLB1, FAM120B, PICALM, ARHGAP12, PLAU, PDE4D, RNASET2, KMT2C, TNFAIP8, NCOA2, TNF, CLEC2D, LYST, MTCL2, BABAM2, SLCO2B1, SUCLG2, MT-ATP6, WDFY4, UBN2, UBE2F, MMP19, CDK6, ADK, FAM13A, PLD4, NAA50, OTULINL, MT-ND4, TBCK, ZNF148, ARHGAP17, USP9Y, NLRP3, CALR, INHBA, ZC3H12C, COA1, SLC38A9, AGTPBP1, CAMK1D, FCHSD2, CTSL, SLC1A3, GPR137B, SELPLG, VSIG4, CRLF3, SETX, CACNB4, ITGB1, ATXN7, RFX7, SRGAP3, YBX3, TLR7, NEDD9, EPB41, RPL22L1, GALNT10, MPP1, C1QB, R3HDM1, SH3BGRL3, KIAA1328, EPSTI1, PLAC8, R3HDM2, TMBIM4, PTMA, EGR3, CD302, TMEM131, BMP6, CD9, ZNF280D, ALOX5, MIA2, TNFSF15, PRKN, ST8SIA4, IL1B, MYO10, IER3, ENO1, MAFB, AOAH, BLNK, CEP350, ADAM28, FHIT, LRRC28, GADD45B, VASH1, SRGAP2C, LOXL3, MGAT1, EMB, ENTPD1, RAD51B, ASB3, LRRK1, MKNK1, ACTG1, COMMD10, FCGR3A, GRK3, TOM1, KCNIP1, PRAM1, JAK2, SAMD9L, OSBPL1A, FMNL2, KRCC1, MGST2, TM7SF3, ANAPC16, DENND2B, CDYL, CLASP2, TMEM156, CYRIB, LST1, SGK1, NRP1, CNTRL, OSBPL3, CPVL, PNRC1, PDGFC, DNAJC13, CRADD, KDM4C, GTF2I, KLHL6, SESN1, GAPDH, CCND3, TM9SF2, APOC1, DGLUCY, RHOB, ZFAND5, LRRK2, ARL8B, SCAPER, NEK6, AKT3, CPED1, FBXL4, DMTF1, CLIC1, GIMAP8, FMNL3, SH3BGRL, ADGRB3, PIM3, TAGAP, OLR1, RSRC1, COXFA4L3, KLF4, SRBD1, PLD1, TBC1D5, SPECC1, SMARCA2, HS3ST1, MGAT4A, PFN1, CSF3R, MYO9B, SORT1, SKI, ERO1B, FBXL17, HAMP, DOCK8, BHLHE40, UCP2, BCAP31, SPSB1, RCOR3, RGCC, SLC4A7, RAPGEF6, ELMO1, SLC3A2, GPR84, CD163, AKAP9, ATP2B4, FAM168A, ZNF652, NAV2, PACS1, FGD2, ZMYM4

Column: 12974_2024_3113_MOESM9_ESM.xlsx-Group_IL1B-vs-P2RY12-diff-ensembl_id
Genes (1186): EIF2AK3, YPEL2, SSH2, TMEM70, TENM4, DDIT3, RNASEH2B, PGM5, S100PBP, CTSL, KCNQ1, PCNX2, SDC2, VPS50, CDCP1, ITPR1, ETS2, XBP1, IGSF21, RYR1, PECAM1, LRRK2, SCLT1, MTSS1, RAP1GAP2, NPAS3, PLCL1, CLEC2D, ATP2B1, RBM26, KLF2, NRIP3, ZZZ3, COMMD10, SLC15A2, CD302, OTUD1, REL, LIMS1, NR4A1, JARID2, SRGAP3, ANKS1A, CCL2, DUSP6, SPAG9, NPM1, DAGLB, NR2C2, VPS45, GABPB1, PUM2, IRAK2, LOXL3, SNX13, CTSD, TPK1, BCAR3, ABL2, ATRN, EIF5A, RECK, CTNNB1, ATF7, ZNF846, SSBP2, SNX18, FBXL20, TLN2, GLDN, ENTPD1, RNF150, CTBP2, ORMDL1, JAZF1, GLIPR2, EGR1, TIAM1, ATP6V1F, CD84, MXD4, ATP8B4, FLNA, AGO4, ERO1B, MVB12B, RIPK2, SP110, R3HDM2, B3GNT5, MATK, ATE1, TTC7A, UBR3, RPL22L1, RNASE6, PTGER4, SRGAP2B, SYK, FTL, MAML3, PBRM1, GAB1, KCNIP1, ATF7IP, ZNF331, AXL, SPNS2, VASH1, AKAP10, KANTR, CELF2, BICD1, CREM, ADK, LCP2, TMLHE, MIS18BP1, EHBP1, CSTB, PNISR, ACSL5, SNX29, YWHAH, B4GALT1, ARRB1, CMIP, NBEA, ADAM28, CALM1, SEC61G, CDK13, ZFAND5, NIBAN2, CEP68, APOC1, STAMBPL1, DMTF1, STX8, SOCS6, S100Z, PIM3, STX7, KMT2A, CLCN5, TBC1D5, TRIB1, MAMLD1, MTHFD1L, ADGRB3, NFIL3, SMIM35, SETBP1, PAN3, EIF1, CD44, CARD8, COXFA4L3, DNMT3A, LONRF3, PLCG2, RESF1, LRBA, IER2, IFNGR2, DUSP1, PLXDC2, PYCARD, RPS6KA5, APP, NRP1, AUH, P2RX4, WIPF1, SGK1, INTS10, LGMN, PLAUR, C2CD5, TNFAIP8, C12orf42, BCAT1, APPL2, SALL1, JAK1, DOCK11, IER3, FAM13A, DENND2B, FAF1, KBTBD12, CSGALNACT1, HIVEP2, OSBPL11, LAT2, ALG13, KDM6B, SUMF1, CCDC7, SAMSN1, ARID1A, FAM149A, ATP10D, ERCC1, RERE, LST1, GIMAP1, DGLUCY, MB21D2, FOXN3, KLHL6, IFI30, HSPD1, TANC2, PKN2, FCGR3A, MCTP1, PREX1, MGAT1, ARHGAP15, LRRC8C, CLIC1, RFX3, SP100, UCP2, SESN3, PALD1, ANAPC16, DOCK8, FBXL17, RCBTB2, UTY, SELPLG, AGFG1, MSI2, GNA12, MTCL2, GTF2I, CH25H, GALNT1, OLR1, C1QA, FLT1, NAV3, PMS1, IRAK3, TMEM119, NIN, ATXN7L1, CREBL2, TTC28, WASF2, SGMS1, MED12L, RNF19B, TNFAIP3, TMEM168, ATP2C1, ABCA1, TPRG1, DPH6, PLAU, SIPA1L1, SLC9A9, WNT2B, HDAC8, ANKRD44, GRK3, VEGFA, ANKAR, ZNF267, TGIF1, DLEU7, XIRP1, MBTD1, NR3C2, KLHL5, ARFIP1, SLC8A1, STK10, FGFR1, WDFY4, PLEK, MEPE, ATRX, TPM4, SORL1, ATG4C, BLTP1, HLA-DMB, GSK3B, LYST, TXN, PAQR5, FKBP5, GPR137B, INVS, MAP3K3, ATXN7, ARL8B, SUCLG2, CAMKMT, SLC2A13, MYL6, SLC2A5, EXOC6, MYCBP2, NAV2, NSL1, TPI1, DLG2, IKZF2, RAP2A, SPG11, DSCAM, SAMHD1, CCL5, PIBF1, DIP2A, AKAP9, CNTLN, UBE2E2, CENPU, GATAD1, FOSL2, TIAM2, KRCC1, CC2D2B, PCED1B, CHSY1, LRRC4C, P2RX7, AVL9, ALPK3, BHLHE41, SLC11A1, FOLR2, CEBPD, SRBD1, SPECC1, PRAM1, HERC1, PPIF, WTAP, TNFSF15, SKAP2, RPS26, EDA, WDPCP, GPN3, SNX24, WASHC4, SLC7A5, CD86, RAB3GAP1, FEZ2, TCF12, CRADD, OTULINL, HERC3, SAMD12, NCOA2, SLC4A7, ZNRF2, IKBKB, PARD3B, SMS, LITAF, BABAM2, RNF213, EZR, GANC, KANSL1, CDYL, RGS2, EGR3, PLA2G4A, FCGR1A, UGGT2, NAA50, MAP1LC3B, DNAJB1, GMDS, NIPBL, TIMP1, ARHGAP25, GCH1, ATP2B4, FAR2, OSBPL3, ANKDD1A, RUNX1, HSP90B1, NCS1, LGALS1, NEK7, ARHGEF6, RABGAP1L, KDM3B, NFIA, ARFGAP3, SAT1, TMEM131, MIA2, C3AR1, CYCS, HNRNPC, RNF125, PLAC8, SERPINH1, EDEM1, ITGAX, ITFG1, FGD2, CA8, MPZL1, MAP3K1, ACSL1, CCL4L2, CTNND1, ACTB, LPXN, PPP1R21, CCND3, HAMP, TTC17, TM7SF3, BLNK, IFNGR1, ARHGAP32, ZBTB20, TAGLN2, DIAPH2, TYMP, CLASP1, RANBP2, L3MBTL4, NRP2, EXT1, CCM2, VSIR, FER, IL6ST, EML1, ACTG1, SKI, LRMDA, SLC39A11, TFDP2, GPNMB, DOP1A, KCNMA1, PACS1, KLF10, PRDM11, ETV5, PDGFC, CCL8, TBC1D9, NEK6, FAM168A, SKIL, ARL5A, EXOC6B, CSF2RA, DOCK4, POMP, GEM, SHC3, CACNA1A, EVI5, RGS10, CLEC9A, ST6GAL1, ATP11C, RELCH, LDLRAD4, SYNDIG1, MCL1, NAIP, DOT1L, PARP4, SRGAP2C, GLIPR1, APBA1, PHF21A, TET3, CYRIB, ZDHHC21, KIAA1328, KLF6, INHBA, PLAGL1, EEPD1, ST6GALNAC3, P2RY12, ULK2, RSRC1, CBR4, RAPGEF6, RAPGEF1, PNPLA8, COA1, SHTN1, PPP1R15B, ZMYM6, SFMBT2, PMEPA1, CEP350, PLD1, NCOA1, TBC1D12, IL4I1, CEP128, EPSTI1, LIPC, PHF14, GLCE, SENP6, NDUFAF6, MAP4K3, TNFSF10, FOS, ITGB3, CSRNP1, ZMYND11, NKTR, UBE2F, MAPK6, ADGRE5, FRMD4A, HDAC4, HAVCR2, PNP, SRGAP1, IL1B, TRPM2, FMNL3, HS3ST1, TREM1, STXBP5, SRGN, MEF2A, RBM6, YBX1, WDFY2, ARID2, DLG1, IL17RA, TNFRSF12A, BRD10, PRKCD, TMBIM4, CTNNA3, PTPRJ, PANX1, DTNB, PELI2, RCSD1, CLIC4, METRNL, NLRP1, FRYL, HELZ, MCF2L2, CKLF, MICU3, RASGEF1B, MGST2, MAP2K3, ENOX2, ATF3, PDE4B, UMAD1, ERC2, RAB7A, TXNRD1, VPS13C, RGCC, PIGN, PFN1, ZNF518A, C1QB, PHC3, JDP2, RNF38, BTG1, ESRRG, PCMTD1, TUT4, PRDM1, NOP10, GPR183, FSCN1, MIDN, LHFPL2, TRAF3, PPP3CA, DUSP4, EVI2B, BIN2, MCF2L, GIT2, MAFF, SLC16A10, NLK, CMKLR1, GSTO1, ADM, SLC7A1, NLRP3, FOSB, WDR7, SUSD3, DHTKD1, BZW1, ALCAM, ZNF618, TAL1, CXCR4, SPSB1, FBXL4, CPVL, SIGLEC10, PPP6R2, RABGEF1, SREBF2, GIMAP8, CALM2, PPP2R5C, INPP5D, MTMR10, OPRM1, H3-3B, TNF, ZFP36, FOXP2, LYVE1, MKNK1, MAFB, RASA1, BHLHE40, ANXA2, SIK3, HSPA8, ANKUB1, CARD11, PHIP, R3HDM1, TGFBR1, MAF, ADAM10, CYFIP1, FLI1, OSBPL6, KBTBD8, TRERF1, C3, VPS13B, GLCCI1, ZFP36L2, ARHGAP12, ACY3, PHLDA1, SLC16A3, HBEGF, ALOX5, FGL2, ATM, SMYD3, CITED2, YBX3, PMAIP1, MRPS28, HDAC9, PTPN14, AIDA, DNAJC13, LPAR5, SH3BGRL, SQSTM1, RGS18, LPCAT2, RCOR3, NCKAP1L, PICALM, NR4A2, FAM135A, HSP90AB1, HIVEP1, KDM4C, NF1, AIG1, PHKB, SLCO2B1, ARID5B, CCL20, FCHO2, HSPBAP1, RHBDF2, SLC7A6, AFG2A, CNPY3, ZNF652, PHF3, MALT1, PIP5K1B, PACS2, MSR1, GABARAPL1, HGSNAT, SLC1A3, MYO1E, LRRK1, ENSA, DPYSL2, OSBPL1A, ITM2B, TRAPPC12, RAMP1, SLC2A9, C5AR1, TBC1D16, FYB1, PTMA, GNA13, LRRC28, B4GALT5, LRRC8D, BTG3, ARL6IP5, NFKBIZ, SMARCA2, FMN1, TNFRSF21, SRGAP2, SAMD9L, XAF1, ARHGAP21, ZNF280D, NFATC1, FHIT, IRF2, PPP1R15A, GADD45B, BPTF, PDE8A, N4BP2L2, BCAS3, ARRDC3, G0S2, DNAAF9, AKAP7, ZDHHC14, CHSY3, TBC1D4, SDK1, PDSS2, DUSP5, PRKCB, CLIP2, ZNF710, BICRAL, SLC43A3, GBP2, LY86, FNDC3B, HLA-DQA2, PLEKHA2, ARL5B, TNRC6B, SCIN, MRC1, BBX, SCAPER, SELENOK, RPS6KA2, GADD45G, HSPA5, EIF4A1, TFCP2, HECTD2, CCDC50, DENND11, ELMO1, PARP14, DOCK2, DAB1, BCAP31, NAALADL2, CYSLTR1, IGSF6, ID2, CACNB4, GLUL, MARCHF1, PHYKPL, GPR155, NFATC2, CDK19, USP24, FAM120B, CPED1, GUK1, ZNF638, TRIM22, CDKAL1, MYO1F, CDK6, FPR1, CD9, DISP1, CD83, ZNF609, PIK3CD, ZMYM4, KLF12, ABI1, SH3RF3, TM9SF2, FOXP1, BCL2A1, FTH1, AHCYL2, TDRD7, KIF26B, EMB, SOCS3, SCFD2, ASAP1, TEX14, GIMAP4, USP34, ARHGAP17, IL1A, CNTRL, CIITA, SEMA4D, EGR2, ANOS1, DDX17, S100A11, ZNF148, VAV1, ITGA9, DCAF6, IKZF1, ADAP2, ATP6V0C, RHOT1, AGTPBP1, VSIG4, PDE4D, SORT1, ATXN2, ANXA4, TMED5, ARID1B, RFX7, SH3KBP1, BCL6, ZCCHC7, STIM2, RB1, ADCY7, ARB2A, CD63, PRIM2, PDGFA, LMO2, BMP6, MGMT, ARHGAP35, RIN3, SLX4IP, LPIN2, ACAP2, ENO1, ST8SIA4, RHOB, FCHSD2, LPAR6, RIN2, SMURF2, SDCCAG8, ZC3H12C, HIF1A, SENP7, KLF4, MAP2K5, EIF4G3, NEDD9, SOS1, TBCK, KIAA0319L, GPR84, CCL3, USP15, UGCG, HTRA1, HVCN1, SLC25A37, TMEM156, MITF, ABCC4, ABR, DUSP2, BACH1, POLK, HS3ST4, JAK2, MERTK, HEATR5A, ABL1, GNG7, RBKS, UBN2, STK32B, RSRP1, RRAD, TANC1, BOD1L1, PIAS1, LNPEP, FNIP2, LONP2, KCNQ3, PLIN2, IL1RN, BBS9, SMAD2, HEATR5B, BNC2, RASSF8, FAM53B, LCP1, PRKN, MACROD2, PPARG, METTL15, MTUS1, MAGI1, EPB41, EVL, RGS16, RAB42, MGAT4A, RNF130, BMP2K, PRMT2, PNRC1, UTRN, CXCL8, PTPRC, GNAQ, BAZ2B, LYPLAL1, IPCEF1, CD69, TGFBR2, TRANK1, SHPRH, ASCC3, IL6, MMP19, CPEB3, MBD5, SH3BGRL3, RHBDD1, UPP1, XKR6, IFRD1, SNX14, HMBOX1, SHOC1, UVRAG, RNF13, HSPA9, TM6SF1, NFKB1, NSD1, MCPH1, SIPA1L3, DISC1, GPR34, EMP3, APAF1, GRK5, RNASET2, FAM177B, PGCKA1, CD37, TRAPPC9, CYBB, TTBK2, CBL, VWA8, MYO10, TFRC, OXR1, KAT6A, VIM, EPS15, RASGEF1C, RAD51B, TBL1XR1, USP9Y, CD163, RFX2, CSF3R, ELL2, ARMH4, DENND3, APMAP, MYO9B, TNRC18, ATP13A3, EPB41L2, DSE, RAPGEF2, ELOC, ZFHX3, CCL3L3, CARMIL1, CEACAM21, COP1, ITGB1, KMT2C, RNASE1, C12orf75, NHSL1, PRKCA, RICTOR, CREBRF, RUNX2, AOAH, MTAP, FARS2, AP1B1, FMNL2, PARP8, MFSD2A, BASP1, FABP5, SIGLEC8, NUCLEOLIN, PLEKHM3, FCGBP, CMTM7, TP53BP2, GPAT3, TUBA1C, UNC93B1, DENND5A, CHD9, TBC1D1, CCL4, EIF4E, CLYBL, CLASP2, TMCC1, DIP2B, MT2A, TBC1D22A, NLGN4Y, CCDC91, MED13L, SNX9, INSR, CTTNBP2, FAM107B, ACSL3, GAPDH, CSF1R, SLC3A2, HMGN3, FGGY, RAB7B, ACYP2, SPIDR, SPTLC2, RGS1, VPS54, ITPRIP, SOX5, GALNT10, NAMPT, SYT17, ICAM1, CACNB2, ZFP36L1, TOM1, GAA, ARHGAP22, SDCBP, HOMER1, CHD6, NCKAP5, SPIN1, TMOD1, TBXAS1, RAB20, IRAG2, ARL15, ZBTB16, PLD4, CACNA1D, ANXA5, ICA1, SLC38A9, WWOX, APLP2, NFKBIA, HNMT, LTC4S, CSF1, ITPR2, STAU2, BMPR2, CX3CR1, CAMK1D, LDHA, PLCL2, PTCHD4, CST3, CALR, VPS8, TRAPPC8, IL13RA1, NFATC3, TMT1A, RELB, ZNF780B, FTO, FRMD4B, CRLF3, MIF, GK, SPATA6, LINC02798, NUDT3, IFI44L, SMAP2, PTPN1, PTPN18, PARN, ALPK1, SPHK1, NFAT5, DDB2, TRIM38, HCLS1, CDV3, JUNB, IMMP2L, PRKAG2, SETX, TLR7, MPP1, ARHGAP24, DEPTOR, STX4, EXOC4, MEF2C, KIF16B, GARNL3, SOS2, SPP1, SGK3, P2RY13, AKT3, ZMAT3, SETD2, SCAMP2, DDX21, DNM3, TAGAP, LPL, ITSN2, HLA-DRB1, CECR2, ADGRG1, SESN1, GLB1, TMEM52B, WDR70

Column: 12974_2024_3113_MOESM9_ESM.xlsx-top25_Group_IL1B-vs-P2RY12_gene-gene
Genes (43): PLIN2, NAV3, HS3ST4, SFMBT2, SPP1, FLT1, NFKBIA, ABCC4, G0S2, CSGALNACT1, BASP1, CX3CR1, BLNK, INPP5D, CTSL, NFKB1, CD44, MT2A, P2RY12, SSH2, CCL3, RGS16, FTH1, AOAH, HDAC9, PLAUR, ZBTB20, CCL4L2, CCL3L1, CCL4, LRMDA, RGS1, PALD1, BCL2A1, SLC9A9, ANKRD44, CXCL8, ELMO1, FNIP2, ATF3, IL1A, IL1B, ATM

Column: 12974_2024_3113_MOESM9_ESM.xlsx-top25_Group_IL1B-vs-P2RY12_gene-ensembl_id
Genes (43): CCL3, RGS16, SPP1, CCL3L3, ZBTB20, CX3CR1, G0S2, SFMBT2, CTSL, AOAH, SLC9A9, HS3ST4, CXCL8, PLIN2, HDAC9, ATM, LRMDA, ANKRD44, NFKB1, ELMO1, IL1B, NAV3, P2RY12, BCL2A1, NFKBIA, ABCC4, CCL4L2, ATF3, PLAUR, CSGALNACT1, MT2A, BASP1, CCL4, BLNK, IL1A, SSH2, PALD1, CD44, FNIP2, FLT1, INPP5D, RGS1, FTH1

Column: 12974_2024_3113_MOESM10_ESM.xlsx-7-vs-9-all_diffexp_genes-gene
Genes (1102): SPATA1, MESD, ATRAID, HLA-DPB1, RNF111, CTSH, RNASE1, CTNND1, SH3RF3, ABCG2, GCNT1, DDX60L, SLC40A1, CCR1, AMACR, FBXL20, PSAP, ZNG1E, FUT8, MS4A4A, MTHFD1L, FAM20C, ZNF277, TSC22D3, PHF21A, ESR1, PROCR, TNFRSF1A, LMAN1, ZNF609, SHOC1, SELENOH, TMEM59, HLA-DRB1, DSTN, PSMA3, PLCG2, L3MBTL4, SMAP2, CMIP, RASSF8, H1-2, EML4, NCOA7, LCORL, FPR3, EGFL7, DPYD, ITM2B, CYBA, SRGAP2, FOLR2, UGGT1, RAB39A, CLEC7A, HNRNPF, IFI6, TMA7, CACNB2, PIM1, OST4, HSD17B12, UPK2, DISP1, ATP6V0B, MTUS1, FAM135A, MED12L, MS4A6A, FGD4, S100A8, HSPA8, PELI1, SNX18, MIS18BP1, S100A4, DNAJC13, RPL34, TDRD7, ADGRB3, CCL4, CCL8, INKA2, ATP6V0C, TMEM117, EIF2S2, RNF175, AMOT, GBP2, PTRH2, TMCO1, MVB12B, PANX1, PEAK1, C12orf75, PLTP, DBI, FPR1, ASXL2, TSC22D2, C12orf42, CRYAB, GCA, PET100, NHSL1, CBFA2T2, FARP2, TRMT112, LAPTM4A, GLA, SQSTM1, RNF144B, TUT7, SHISAL2A, LYSMD2, ELK3, COX17, TNFSF13B, STK17B, DDX18, PLCXD3, ATP5F1E, ARL15, PDCD10, PIGC, SH3KBP1, SMAD3, RPL7A, PRPSAP1, RGS16, LCP2, JDP2, SEC62, CECR2, CARMIL1, MDM2, TYROBP, BIN1, MT-CO2, SNCA, VASH1, EXOC4, PAQR3, EMB, IRS2, CHCHD2, HLA-DQB1, SEL1L, CCDC7, MX1, TIPE3, SLC33A1, RNGTT, C3AR1, NETO2, ARHGAP22, PLA2R1, TRAM1, MYDGF, CD302, RPS27A, MT-ATP6, CA8, GPR183, RPL23, VKORC1L1, GOLGA4, ZFHX3, PLCL1, ACSL1, THUMPD2, PLA2G4C, SEM1, HAMP, HAVCR2, BTG2, SOCS3, KYNU, SEC61B, DICER1, ERCC6, MT-ATP8, DDX10, UQCR10, NDUFC1, NR4A1, RPS27, CD83, CXCL12, ZNF706, CD14, SAR1B, CBFB, SMIM35, CHCHD7, ACY3, IGF1R, STX6, BIN2, RASGRP3, CSF3R, PROS1, PABPC4, PSMB1, SKIL, FAM177B, ENO4, ARIH1, HSPA1B, RAPGEF2, RAC1, DDX3Y, RBBP4, STRBP, DAB2, AIDA, SOD1, PTMA, KDM6B, H2AZ1, PER1, COX16, SAMD9L, NCOR2, NAIP, MAP1S, APP, TMED2, FUCA1, PMS1, FLT1, GPR34, MSR1, KBTBD12, TMIGD2, PLEK, CLCN3, DDIT4, LAMP2, IFNAR1, RNF213, GPR155, CCND3, PLB1, RPS28, FBXL5, DGLUCY, PIP4K2A, MATK, TGFBR2, ATP5MJ, KLF6, IL3RA, MANBA, RPS27L, CLN8, SPCS2, CELF2, DNAJB9, HLA-DQA2, HLA-DMB, CLEC2B, KANTR, NPAS3, TMCC3, REEP5, MSN, HDGFL3, ZNF559, UBQLN1, RNASE2, EGR3, SPCS3, IL18, CCL4L2, TASOR2, ETF1, PDGFC, TMBIM6, ARL6IP1, ANKUB1, MICOS10, IL15, LYN, SDK1, TOMM7, CCL3, CCT6A, PDE4D, IARS1, TPK1, SRGN, B4GALT1, SRSF2, HSPA6, RPS20, DLEU7, PRAM1, EPB41L2, LYVE1, UGGT2, SPP1, CD63, BCAS3, CAMK2D, KIF16B, MKNK1, ABI2, LARGE1, SPATA6, CD163, SLC25A25, CEBPD, MT-ND3, STAMBPL1, AFF4, GNL3, TLR4, GARNL3, LRPPRC, SBF2, LAP3, IGSF6, UQCC5, OGFRL1, SYNE1, FBXO11, HINT1, TMBIM4, SCD, SLC4A7, RAPGEF1, UBE2D2, RPN1, MAPKAPK2, C2, KHDRBS3, DNAJB11, POLR2J3, ME2, CTSC, TOM1, TPD52, GTF2B, PMEPA1, FGL1, OPRM1, SEC61A1, PXN, LYST, UBL5, STAB1, ARID5A, CCDC85B, CKLF, GATM, ELL2, IFI27, UBE2J1, LAMP1, AOAH, TCHP, SNRPG, PLXNA2, S100A9, PARP14, PARG, HMOX1, ARHGAP25, TPT1, DAB1, CX3CR1, TTC7A, SPRED2, CYTH1, USP32, STK38L, TPRG1, PLVAP, DR1, HOOK3, COTL1, CERT1, FAR2, PLSCR1, RPL10A, GRAMD1B, CD46, SCAMP2, NDUFV3, INSR, PTK2B, HLA-DMA, CDK13, RPL35A, MT-ND1, P2RY6, DIAPH2, ACYP2, EIF2A, AAK1, C1orf162, RBMS2, PDPN, SLC16A3, CD300LB, IL1B, FGGY, TREM2, DHRS7, TTYH3, PALD1, EBI3, DNM1L, C5AR1, DNAJB4, GPR132, HCLS1, HLA-DRA, FCGRT, CMTM1, RBMS1, ARHGAP20, TEX14, RPL7, CNTNAP2, PTPN12, SRP72, CTSL, LDLRAD4, SLIRP, ARHGAP15, MRC1, CTSB, MX2, CAMK1D, DEGS1, FAM241A, UNC5C, XRRA1, PMVK, ITGA9, ABAT, NEDD4L, SSBP1, CSTF3, BATF3, GNLY, PTPRA, RPL17, KIF2A, MANF, CASS4, CEMIP2, P2RY12, NINJ1, ADAM9, TRPM3, CREB3L2, RPL18A, DRAM2, PPIB, ITGB3, CPA6, CCDC50, GADD45B, GAS6, BCL2, C1D, KDM7A, SAMD12, HLA-B, DNM3, ENPP2, DOCK4, HSPBAP1, FKBP5, CYBB, MYL12A, AHCYL2, DDOST, HACE1, EIF2AK2, ANGPT2, ST6GALNAC3, RAB14, IL1A, TUBA1A, ABHD12, ADGRG6, GAL3ST4, RHEB, SIPA1L3, RPS12, SRP14, ITGB2, ZFP36L1, DOCK10, STPG2, ITPRIPL2, RUNX1, SPATS2L, EPSTI1, DAD1, VMP1, SYAP1, CENPP, ELF1, ARHGDIA, DPP7, PLAC8, JAZF1, ROCK2, KLF2, PSMA7, ITGB5, UGP2, SRFBP1, ODC1, ASCC3, IDH1, PDIA3, SGPP1, ACSL3, CD93, CISD2, WDFY3, GPAT3, NOL7, PER3, HSP90B1, MT-CO3, RNH1, ATP2B4, MYO1F, HRH2, PDK4, SKIC8, OXR1, IFITM3, CEBPB, HLA-DQA1, PPFIA1, GAREM1, ADGRE2, NACA, GALNT2, FCAR, OLR1, KRTCAP2, RPL37, GIMAP1, CGGBP1, ORC4, CHKA, SPTBN1, PAPOLA, RASA3, SIPA1L1, CNNM2, CACNA1D, KLHL28, RPS11, IER3, ATF3, AGPAT2, WDR91, STX7, ZDHHC14, SREBF2, CD151, RAB11A, ZMYND8, LYL1, CIITA, SLC38A2, SPATA13, OLFML3, SERPINE1, PSMD14, BASP1, NDUFA3, TBCA, RPL38, TFRC, PRKCA, P2RX7, FHIT, COX6C, SPCS1, TASL, CASP1, GAPVD1, PRELID1, SSR1, RBIS, TRMT1, NAA15, MYL12B, MCL1, DNAJC10, MGAM, TMEM156, ANXA5, MXD1, MAP1LC3B, STON2, PICALM, SIGLEC5, HEXA, RASSF5, SLC23A2, B4GALT5, CPEB4, CD226, NIFK, ZNF331, DIP2A, IER5, GLDN, PLA2G4A, LMNB1, HSPA13, HNRNPA0, HTRA1, PLP1, H2BC18, SEC23A, GK, RABGAP1L, CACNA1A, LRMDA, IQGAP1, ATP5MK, CD74, RGS10, PLK3, STK4, DTNBP1, RAB10, A2M, PDIA4, FCGR1A, CASP4, RPL13A, MBD5, CPPED1, ADAM17, CNIH4, MRPL33, TRA2B, ALOX5AP, AKAP7, TMX1, PCNX2, G3BP1, GOLGB1, PFKFB3, NEDD9, SLC2A9, PFKP, NUCKS1, IER2, PCBP3, ESRRG, UFM1, XKR6, WDR43, GNG5, NR3C1, TMOD1, TTC27, PPARG, CCNL1, KANK2, DDX21, TMEM39A, SGK1, RPLP0, GAS7, TMEM163, PSME4, PCDH12, BPTF, PNISR, CTNNB1, CALM2, RTTN, SOCS6, HIVEP2, SLC4A8, SLC38A9, PEBP1, MYO9B, MAP2K6, TF, OSTC, PIP5K1B, RPL39, CLIC1, DAAM1, KCNQ1, HIF1A, ACACA, ALG5, FAM149A, SELENOF, PRKCH, SERPINB9, CANX, MB21D2, CARD11, P4HB, HM13, ANKS1A, TNFSF10, NCKAP5L, MAML3, RGS1, SRP19, SCFD2, STK32B, ZMYND11, TSPAN7, UBB, RASGEF1B, GIMAP8, ZEB2, THRB, SLC43A2, PDIA6, INKA1, KLF12, METTL9, MYO1D, USP4, FAM3C, SETX, MAP3K20, MNDA, PTPRE, TMED10, PLEKHG5, ABCC4, CYSTM1, LGMN, RAB7A, TANC2, CSGALNACT1, ZFP36, ITGAM, P2RY13, SLC35B1, SRGAP1, SARAF, PLD4, PHLPP1, CD99, GNA13, IRAK2, RPS19, STAT3, PID1, SLC2A3, NFKBID, ZFP36L2, S100A6, HS3ST1, RILPL2, NAGA, AKT3, LPAR6, CCL3L1, LMAN2, ALCAM, RPN2, FOS, AMD1, FARSB, CH25H, SIGLEC11, RPS2, SIGLEC10, GAB1, PRDX1, SCIMP, NDUFC2, EEF1G, TNFRSF1B, TFEC, FCGR3A, SAMD4A, PRKN, MTDH, PLD3, GPRIN3, STAT1, ARHGAP32, TRIM14, MLEC, TMEM35B, SEC24D, XAF1, IFRD1, SELENOS, IFI44, LRRK1, TPM4, GDAP1, SCN1B, NAV2, BTBD19, TEFM, GIMAP7, REPS1, KDELR2, HSPD1, HNRNPK, RHOQ, TSPO, MARCKS, FOXO3, MAK, GPX4, FAM53B, PADI2, SIPA1L2, HNRNPR, RHOB, PTGES3, FGD2, MEF2D, LY86, DPYSL2, LGALS1, BCL2L1, CD68, ADAMTS17, LY6E, DYNLL1, FOXP2, NAMPT, CEACAM21, HSPA5, FTL, SYPL1, RBMX, SNRPD1, RPSA, HVCN1, DST, DOCK5, ATP8B1, SEC61G, BST2, HCK, ATP2A2, HPN, PTGS2, NR4A3, RGS2, CALR, C18orf32, SNX2, PRKCE, GRAMD1A, ADGRG1, WNT2B, SAMHD1, WWOX, PKN2, MTHFD2, CREM, KLHL6, ZNF804A, THEMIS2, OSBPL3, ELMO1, SKI, LRRK2, SSR3, FLVCR2, IVNS1ABP, LHFPL2, ITM2C, PDE3B, GNG10, FOXP1, XYLT1, FCGBP, SLC25A6, NDUFB7, PECAM1, SAT1, CLHC1, IFITM2, ACTG1, IPCEF1, PPM1L, ABR, LTC4S, CIRBP, FNDC3B, DDX3X, ZEB1, TLR1, MTHFS, CYP51A1, BCAP31, PABPC1, IFI44L, FUS, JUNB, HBB, IKBIP, TAMALIN, SCIN, STX11, INPP5D, CCDC144A, OSM, LPIN2, EVI2A, SHTN1, CD81, APOC1, RNF150, PRKAG2, SH3GLB1, PDGFB, FRMD4A, GSTP1, LPCAT2, RGS12, TSN, DYNC1I2, IFNLR1, SNX29, TULP2, CD59, DENND5A, MSI2, TOMM6, CYRIA, SLC1A3, PHACTR1, ROR2, CSF1R, B3GNT5, LSM7, TCERG1L, HS2ST1, XBP1, BIN3, BBX, TNFSF18, RPL37A, NAA20, APBB1IP, CD69, KDM3B, ATP1B3, DENND4A, PDE4B, MERTK, ENG, SESN3, CDK19, VPS37B, SPTLC2, RDX, UBE2H, R3HCC1L, SLC35F1, AFF3, RGL1, HPGDS, NCKAP5, UTRN, JAM3, GRID2, LILRA4, MT-ND4L, FCGR2A, HIGD2A, TRPM2, ZNF385D, SLC39A1, SRGAP3, SCPEP1, RAD51B, VDAC1, NR4A2, IFIT3, TTC19, U2SURP, DUSP1, ARHGAP24, ZBTB16, CDC123, TIFA, MCUB, OTUD1, RIN2, PAG1, SSH2, SEC11C, EGR1, ZBTB20, ATP5ME, RECK, CST3, ZNF721, LIPA, KCNMA1, PTGDS, ETS2, MRPL3, DENND3, COMMD6, SRP54, PYGL, NEK6, IFITM10, APAF1, SLC11A1, CYTH4, YWHAG, HTT, HLA-DRB5, ITPR1, DNAJC3, CD86, NDUFA1, SDF2L1, RAB8B, ASTN1, CGNL1, AGBL3, CHSY3, REL, STK3, LRRFIP1, SND1, RAMP1, BID, S100B, TNFRSF10B, CTTNBP2, AXL, IFI16, TLR2, RHBDF2, RAB31, MBP, ARAP2, MAF, TNFRSF11A, SLC8A1, SORL1, TMED7, VPS28, KCNIP1, CCT8, MAGI1, OCIAD1, LRRC4C, TRERF1, CAB39, EGR2, FAM53C, HCST, PTPN2, SKP1, ATM, MMRN1, ATP6V0A1, TENM4, SETBP1, CXADR, HECA, IRAK3, NABP1, RGS19, GNB2, ERP44, TCF7L2, RUBCNL, HSPA1L, SYNGR2, SPIN1, MDN1, TNF, PLXDC2, FSCN1, TRPC1, PRNP, KIF26B, IKZF2, POLR2L, RPS29, YWHAH
